Paper: PMC11584408
Gene lists read by software from the paper's tables and supplementary files (Rummagene). Names were converted to human gene symbols, whatever the organism studied; row order is not kept.

Column: jir-17-8965.nxml-Table_2-Gene
Genes (15): MT1G, MMD, PGD, CA9, ALDH3A2, ACSL1, PIR, BEX1, GSTZ1, NQO1, AKR1C1, BID, ENPP2, MUC1, AKR1C3

Column: jir-17-8965.nxml-Table_3-Gene
Genes (18): BECN1, ATF3, ABCC1, USP7, KDM5C, HMGB1, DPEP1, SIAH2, IFNA1, CREB3, RPL8, PTGS2, PEX2, MAPK8, IDO1, KLF2, TLR4, SCP2
